Paper: PMC5411691
Gene lists read by software from the paper's tables and supplementary files (Rummagene). Names were converted to human gene symbols, whatever the organism studied; row order is not kept.

Column: LinhartMCS001610.nxml--Gene
Caption: mutations are nonclonal. This pattern is reflected in the subset of 17 missense variants (**Table 2**)  Somatic mutations in a solitary PJ polyp detected by whole-genome sequencingRSPO1SPTA1PDZRN3CTSOPELOIL17BGRIK2SLC25A13EBF2ADHFE1FAM168AERBB3WASF3FLT3RCBTB1JPH4CABP5IL4I1SIGLEC14
Genes (19): ADHFE1, CABP5, CTSO, EBF2, ERBB3, FAM168A, FLT3, GRIK2, IL17B, IL4I1, JPH4, PDZRN3, PELO, RCBTB1, RSPO1, SIGLEC14, SLC25A13, SPTA1, WASF3
